Paper: PMC11323716
Source: Rummagene, which extracts columns of genes from supplementary tables. Genes are given as human symbols even where the study used another organism, and not in the table's order.

Column: v1.xml-Table_2-Gene
Genes (7): BIN1, CACNA1S, CLCN1, DMD, INSR, PKM, SCN5A
